Paper: PMC7352203
Source: Rummagene, which extracts columns of genes from supplementary tables. Genes are given as human symbols even where the study used another organism, and not in the table's order.

Column: ijms-21-04449.nxml--Cytokine
Caption: prostate cancer metastasis that cytokines and chemokines exert functional roles are herein presented in **Table 1**  Cytokines and chemokines involvement in different stages of the metastatic process of prostate cancerTGFβAngiogenesisHoming and establishment of metastasisIL-6Remodeling of metastatic siteCCL2Regulation of Integrin expressionCXCL12CXCR7RANKLCXCL8CXCR2CX3CL1VEGFRegulation of integrin expressionIL-1CXCL1IL-7CXCL16Promotes invasion and metastasis
Genes (13): CXCL8 IL6 IL1B CX3CL1 CXCL16 IL7 ACKR3 TNFSF11 VEGFA CXCL12 CXCL1 CCL2 CXCR2

Column: ijms-21-04449.nxml--Receptor
Genes (8): TNFRSF11A CXCR4 IL6R KDR CXCR6 CCR2 CX3CR1 CXCR1
